Paper: PMC11063905 (part 4 of 15)
Gene lists read by software from the paper's tables and supplementary files (Rummagene). Names were converted to human gene symbols, whatever the organism studied; row order is not kept.

Column: mmc2.xlsx-Table_S2-LumB
Genes (1572): STAR, CCR4, PDK3, CP, NAT2, RIPK2, CRK, SERPINC1, PAK2, GPR55, CSNK1G2, MYBPC2, NMNAT2, HNF1A, CAP1, PRKCE, AUH, SGK2, UBAC1, MMRN1, APOA4, SMAD3, SERPINF2, ADAM10, TTBK1, MAP3K8, CNR1, GDNF, ROCK1, CAMK2B, HTR2C, MYOM2, POLR2A, BMP5, OR7C1, PTGDR, PLEKHA5, NPR3, CD79A, CD163, HSD3B2, BLK, DGKB, KAT2B, CXCR4, CCL19, ODC1, KCNH8, PZP, TYRP1, MAPK3, ACVRL1, HCK, STK31, TNF, OTC, TRAF1, DGKZ, UTS2B, SERPINA6, GGT7, ELANE, S100A4, ZHX1, SERPINB13, CMA1, PRMT6, DSC3, GNAI2, MED31, FES, FBN1, MYH13, HCAR2, DLG1, HCRTR2, TLE1, TSG101, NOS2, INS-IGF2, IL12B, TGFB2, UCP3, RGS7, MYL11, RXFP1, PAGE4, SELP, GGT5, MET, NUP62, PCSK2, UGT1A5, BHLHE41, MXD1, IL2, UBC, CYP2A6, CCR8, MAPK10, GOLGA5, SLC2A2, AVP, ACTA2, FZD7, PLA2G3, ABL2, CSNK1A1, TYRO3, CYP2A13, PAK4, MYOCD, PIK3R4, PIP5K1B, CDK4, RPS15A, ZNF410, PDYN, QRFPR, PCSK1, RIOK1, PRKAG1, TRIM29, ATP6V0A4, MEF2C, NPB, CSF2, NEK6, PLG, GGT1, CAV1, EFNB3, GRB14, ECD, CALM3, OPRL1, ADCY1, TMEM212, GPX7, STYK1, VCAN, GOT2, DLL1, PRKCD, CCL16, FMO2, CRYAA, IL1A, TRIB3, CSN1S1, SPP1, MC5R, PRKACA, MYH2, LIPA, CRY1, TNNI3K, RPS4Y1, JUND, NPY5R, MEF2A, LEP, PPARG, UTY, F8, APOA1, PRKCA, GSTO2, RBP4, UHMK1, SERPINB5, SYNM, C4BPA, IGSF1, SLC28A1, ADRA2A, NRBP2, CRLF2, IGFBP5, LPGAT1, AGTR1, AGTR2, FIBP, LHCGR, PLN, SPEG, MED29, NPY4R, NANOS1, LPAR3, SFRP4, RIPK3, CXCL6, ADRA1D, CSF3, FABP9, EPB41L1, ADIPOR1, FGF23, RXRG, HAMP, TRMT11, CCR1, ELSPBP1, ADORA1, CCL24, DLGAP2, LRP1, NCOA3, MYOG, PTHLH, DBH, KLK13, ITPR2, ACACB, GHR, USP25, APOBEC2, GP6, PAK1, MSTN, CSNK2B, F3, CXCL16, P2RY2, NPFFR2, GLYAT, AR, MED30, COMMD3, HCRT, CXCR5, NPY2R, CHKA, MASP1, UNC45B, MAPK8, MGST2, CCL7, JAK2, PPP4R4, NUDT3, PF4, PF4V1, P2RY14, CDK5R2, GNAT3, MAP3K3, ATXN2, PREP, CYP7A1, BDKRB1, SELE, DCN, CYP26B1, MAST1, KCNJ3, ACTA1, CGA, ALDH3B2, OR2C3, AVPR1A, TTF2, NR5A2, PKN3, UPB1, SOCS3, AMBP, UGT1A10, LCMT2, GHRH, ADCK1, RHAG, CDH13, VIPR1, CEBPB, NEK3, F13A1, STAT3, OPN4, TP53RK, RIOK2, MAP2K1, UGT2B28, CENPB, PPP1R12A, CXCL12, STK36, ADORA2B, TSSK2, APP, PROK2, TPH2, CYP4F11, GRIP1, ANKRD2, FGFR1, ACE2, LCT, MAOB, CAMK1D, ALX4, ITGAV, ACYP2, TTR, ID4, UBQLN4, ISL1, GNB5, TAT, PAX7, CCND1, E2F6, ZSCAN20, CACNG2, RPS6KA3, LCMT1, WNK1, MEOX2, SLC35D2, ADHFE1, BMP2K, SUFU, DLG2, ITPKB, PKN1, NGB, PRL, FPR2, CSTA, IGF1, EPHB4, P2RY12, JUN, FAAH, TRIM15, MKNK2, BUB1, TLR3, SPARC, ADAM12, PDIK1L, NXPH1, C3AR1, UCN, HTR1F, HSPA1A, NRAP, ATP2A1, TAF1, PLA2G6, AHSP, TSC22D3, SLC10A1, WNT8B, TNK2, EEF2K, PLIN1, UTS2R, DCT, KPTN, CCL18, PTGS2, MYOC, PRLH, WNT7A, NTHL1, TPM4, POU1F1, PICK1, TAAR1, ADSL, MYOZ1, RORA, SCGB1A1, STK38L, CXCR3, MAGEA12, FABP4, IGFBP3, FGF9, TACR3, UGT1A8, GHRL, GSTA1, MAFK, MAP2K5, FGFR2, CSN2, GPX2, ZCCHC8, TFG, CYP1A2, FYN, FASTK, IL7R, DUSP1, BTC, GSTM3, PDGFRA, WNT9B, RAF1, NID1, GNAQ, MAP4, KCNJ6, LCN2, BRD3, PDE2A, MYL2, ADH5, ADCY8, PSKH1, HP, MOS, CITED1, CASQ2, DDR2, MYLK, AKR1B10, PIGR, AK2, MAPK7, GNG12, LPAR2, NPPC, CYP2C9, PDE3B, MYBPC3, DLAT, ALDH2, TTBK2, SPTB, TFAP2B, FZD1, NOTCH1, ZBTB9, MDFI, GATA5, NOS3, FLNA, KLK5, WNT5B, RAC1, KLK3, CYP11B1, TFPI2, FASTKD5, CCR7, HTR7, SHH, CYSLTR2, SLC4A1, MAP3K7, RPS6KL1, KRT6B, APC, PLCB3, CRHR2, PTH2R, GRIN2A, FOXA3, MS4A1, OLIG3, LEPR, SORT1, AURKAIP1, APOC2, APOH, SYK, EXOC7, SERPIND1, CALM2, PTGDR2, LMO1, SLPI, CCR2, SETDB1, OPRK1, HTR1E, PRP4K, C1QB, STK38, LATS1, SSX3, FGFR4, PLCZ1, FASLG, CYSLTR1, CAPN1, CREB1, NRP1, GH1, PPP1CB, CXCL11, AMPD1, MEP1A, CYP11A1, CYP2C18, HSPB3, HAP1, POU5F1, PTPRZ1, TRH, PRKCQ, SLC27A6, ADCK2, CTRC, BMP4, PTK2, LIPG, P2RY4, TP53, PAX3, NEB, MAOA, BARX1, CALCR, CCDC85B, PLA2G2F, GABRA4, PTAFR, SLN, RSPO1, VGLL2, HTR1A, MYPN, NPPA, KCNQ2, KCNH3, PSMD4, ELN, RNASE8, STK32B, XCL1, FCER2, GRB7, KRT5, TWIST1, CDK6, TNIK, GNGT1, RAD21, HBA1, AXL, NGFR, FASN, CLK1, DDR1, RASGEF1C, FCN2, DUSP2, CBLC, KLHL13, SMPX, TAL1, NR0B1, RPS6KA4, GPX3, NCAM1, GAMT, SSBP4, BMPR2, ZBTB16, AKT3, INPP1, LALBA, ARC, DSG1, GABRA2, EIF2AK1, NEK10, HRH4, SDC2, SCYL2, NR5A1, TAC3, ALDH1A1, PLCB1, ESRRA, GNG2, TGFBI, EGF, CSK, UGT2B4, ADH4, PRKG1, SLCO1B3, YES1, CXCL2, HMGCS2, PTGFR, CTNNA1, TLN1, ALOX12B, NPY, ADRA1A, MGST1, MAK, SERPINB2, UGT2A3, SCG3, CYP19A1, PRMT5, CDH10, ELF5, NEK9, ARNT, IDO1, CCL21, PRKACG, CNPY1, TERF2IP, PPP4C, LEF1, FGL1, CRHBP, SPTAN1, WNT1, VIP, ADRA1B, SST, PTGER3, BMPR1A, ADH6, HBEGF, NMUR2, HAND2, GATA4, NOTCH2, CCR5, APOC3, GCG, INPPL1, PPP1R3A, GNRH2, S100A7, AADAC, PDGFRB, METTL6, NFATC1, ADRB1, FSHR, SRF, PTK2B, SORBS2, ZIC4, TRIM27, GABRB3, THBD, DEFB4A, DGKI, HTR6, WNT8A, DYSF, DUSP22, MAP2K7, HSD17B12, GTF2F1, CDC42, WNT3A, DYRK4, DEFA4, NTSR2, NTSR1, C9, PFKM, CDX2, BRD2, PPP3R2, TSPO, MBL2, HES5, MYLK3, CPE, VAC14, OXTR, SPOCK3, NOS1, PLA2G12B, MTNR1A, GRIN3A, CHD9, FGF2, NRBP1, ARRB1, CAMKK2, GPX4, CLK2, FEV, HBE1, SULT1E1, ADH1A, HTR1B, IGSF10, GNA11, MYF6, EN2, PIP4K2B, ATP2B4, AHSG, CD36, MYH7, UGT1A4, SEMG2, ADIPOQ, CDK9, SLC6A3, PTGER4, G6PC1, MMP7, GFAP, CDH2, PSMA8, FZD4, ALOX15, IL18, CDKL3, PNLIP, KCNQ5, MYOZ2, FGF10, ROCK2, TACR2, ASCL3, LTA, CALCB, MYL1, DGAT1, TCF3, SUMO2, MC2R, KCNH7, TOLLIP, PLA2G2D, PLCB4, EGR3, EPHA7, RELA, PIM3, ACVR1B, GPD1, CFD, FPR1, AHNAK, GLP1R, ALDH3A1, ITIH2, NMS, MAP2K6, PHOX2A, CRYAB, TGFBR1, ARHGAP20, IQGAP1, DSC1, KCNA7, TAC1, F2RL3, MAGEB6, SDR16C5, CYP2A7, BBOX1, YEATS4, PTGER2, XRCC4, CYP26A1, DKK1, DEFA6, CD99L2, CACNG3, CYP17A1, MGLL, CYP3A43, ACVR1, NOC2L, TTN, MAGEA9, NPS, PKD1, TNFRSF1A, NMUR1, PPP1R9B, CSRP3, MYL7, RXFP4, UGT2B10, HADHB, NOG, FASTKD4, SRGN, APOBEC3C, PDE6H, CHD3, NRXN3, INPP5B, NGF, SAP25, SPINK1, GSS, F2RL2, ALB, TSLP, KEL, MED22, ADCY5, ULK3, ACTG1, UGT2B15, UBE2J1, PPP1CC, SYT4, RFX5, CSN3, MARK3, MLKL, ADH1B, AGRP, NR3C1, PRKAA1, POMC, FGFBP1, CTTN, CPB2, MYLK2, ENO1, ALDH1B1, VPS39, UGT1A7, KRT20, RAMP3, ATF4, ALX1, RPH3A, MTOR, PDK4, SSTR1, LTB4R, SSTR4, RBM17, PLA2G1B, KRT15, GNG8, CMTM2, UGT2B17, MKNK1, STK24, MLN, MED20, PIK3C2G, CCL14, LRSAM1, LGALS3, DDX3Y, PRKCG, MSX1, HIRIP3, PRKAA2, OXT, UCP1, HMGCL, FOXA1, HNF4A, AK1, MCHR1, SOST, CR2, TNNI1, DEFA5, NTRK3, EGFR, PGR, MC4R, GATA1, GABRB2, ALDH7A1, MED12, LPCAT2, HSD17B8, PDE1C, EDNRB, PDK2, GSK3B, IL15, RGS4, DDC, LCK, OPRD1, AQP5, TRIM63, CHP2, UCN3, CXCR2, KCNA10, RFC1, CTSE, WNT3, MAPRE1, NDRG1, XDH, ANKRD1, DCLK2, GABRG2, LIPF, OBSCN, TNFSF11, RGS18, UGT1A3, BRD4, TRIB2, KISS1, GPRC6A, GRIA4, AVPR2, UGT1A9, SNRK, CTSD, FRZB, CYP3A7, TBX20, SORBS1, ANGPTL4, KISS1R, WNT10B, PLA2G4A, HPR, CGB7, ORM1, SCYL3, KIT, BCKDK, CDC42BPA, EDN2, CXCL5, C7, SERPING1, BDNF, BCAN, ACKR3, AQP4, MYL4, NEK7, EIF4H, HSD3B1, AMD1, TNNT1, NPY1R, MB, ACTN2, ADRB2, GPRASP2, IL9, TANC1, TRIM23, ARMC6, IGFBP1, MATK, GPX1, CAMK2D, PTH, GSTM2, KCNG2, DYRK2, TACR1, CYP2E1, GRM7, SOX10, HEMK1, DCLK1, HAND1, WNT2B, C3, BLVRA, MLX, MYL3, DES, RGS1, S100A8, MAPT, ACOT12, HTR4, PI3, C8B, ADH7, UGT1A6, DAPK2, OMP, PIK3CA, FGF19, CFHR1, CRHR1, ALOX15B, NRXN1, IL22, KCNA5, PIP4K2C, HIF3A, CCL15, JPH2, MLNR, CCR3, PRMT8, APLNR, PROK1, CREBBP, WNT5A, HMGCR, CYP26C1, LDHD, EDN1, ACTB, F2, KRT39, CSNK1G1, ITPKA, HSD11B1, SORCS3, PIM2, OLIG2, IRS1, BCHE, MDM2, ALDOB, TMSB4Y, REST, TRADD, NT5C1A, EPOR, PON3, GSTA3, TEAD1, MAP3K13, RPS6KB1, CDK2, RPS6KA6, MYB, GSG1, CRKL, TPM1, CKB, GRPR, SSTR5, CCL26, MTNR1B, CEL, ALDOC, PRKX, PLB1, GABRG3, ASMT, UBD, HTR2A, TYK2, RET, TSSK1B, GYPE, XCR1, RNF122, BMPR1B, CUBN, VIM, PON1, FOSL1, CCL20, PLK3, CXCL13, ADCY7, COL1A2, KCNA4, EIF1AY, PIK3R1, GTF2H1, CRP, GLP2R, CIDEB, PKD2, TRPV4, PTN, IPMK, GNRH1, SOX8, ITGA7, CCL25, FOXA2, PRB3, NKX2-5, WNT2, ATP2A2, CITED4, F2RL1, C5, RPS6KA2, DDIT3, EP300, LIPE, NCOR1, INHBB, VRK3, IAPP, IL5, AOC3, OLFM3, GNRHR, CPNE3, LPL, PPP1R12C, MAPK11, CCND3, EPHX1, RIOK3, WNT4, RDH11, PPBP, LDB3, ST7, HRH3, SNW1, NR0B2, PRDM10, EIF4A3, WNT9A, UCHL5, MYBPC1, MAP2K3, MAGI3, CSNK1D, CD81, MYOD1, ZSCAN1, WNT16, TSSK6, TIMP1, MAPK9, SSTR3, BMX, NLGN1, CTCF, GATM, GPRASP1, DRD5, KCNV2, SCYL1, MAPK14, MAEA, IL6ST, CARM1, LPA, DRD3, CDKN1C, TNNT3, GALR3, DSC2, PLA2G7, UGT1A1, ID3, GRIN1, ALDH3A2, AK7, PEX5, NOL7, CALML3, CKMT2, CARTPT, UBE2I, HBB, EPHA3, NMU, NPR2, ACTN3, CD40, IFNA1, GLRX3, FGF7, PNPLA3, CCR6, CA4, STS, KRT81, CHGB, SRPK1, MAP2K2, ZBTB33, OTUD7B, MED27, ABI2, PNLIPRP3, DRD4, SPRY2, KLK2, TRHR, PDE9A, DLST, STK10, IL4, SYNJ1, GPRIN2, RASD1, FGF1, PAX5, ZNF597, MAPK1, EXOSC10, PRMT2, BEX1, AGXT, SP1, IL6, ENPP2, SAP130, WNT7B, CTNNB1, SERPINF1, KCNA1, RIF1, AKT1, PTEN, TYR, CACNA1S, MAPKAPK5, ARF6, SEMG1, HDAC8, PENK, TNNC1, STK16, PROKR2, EREG, OR7A5, CAMKK1, EPB42, PLA2G2A, DPT, GSTZ1, AURKC, PRMT7, LTF, DLG4, ATP6AP2, FOS, CYP2J2, TSPO2, OPRM1, IFNG, PADI4, LYN, TPM2, RPS6KA1, SLCO1B1, TNNI2, GALR1, GSTA5, CCKBR, CLIC1, HIPK4, ID1, EEF1A1, CSNK2A1, NUAK1, PRMT3, CDK10, PKP1, NCOA2, ALK, CYP3A4, CXCR1, CCL13, GSTA2, CAMK2G, WNT6, FLT1, ITGB6, KNG1, MED21, HSD17B2, GSTP1, KRT14, EGR1, TF, ADRB3, GRIN2B, FGF3, CHEK2, CHGA, ARHGAP32, FHL1, MBNL3, CHRM4, MYH1, KHDRBS2, RPS6KA5, GNA15, FBP2, GALR2, AVPR1B, UPK3A, STK4, BMP2, CDK5, NFKB1, ADRA2C, NEK8, F13B, UBE2U, HDAC4, S100B, SREBF1, FGR, CYP2C19, XRCC6, PKLR, MED15, FBLN1, PRKACB, LRP2, FHL2, EIF4B, CAPZA1, IGF2, ACVR2B, RETN, PROKR1, SERPINA1, ETS1, STK40, CYP2S1, LBX1, EIF4A2, TBP, PACRG, TCF12, TNFRSF17, MED19, TCF4, MYC, CCK, WEE1, INSR, CFTR, ADCY2, KCNS1, GREM2, WIF1, ZFY, UGDH, ARRB2, WNT11, CNTF, SFRP1, STK25, RXFP2, SCT, TSHB, UTS2, BAAT, RGS14, ACYP1, CYP2B6, IGF1R, SPAG7, CAV3, ODAM, SSX2, CHRM1, NFKB2, PDGFRL, PINX1, FMO5, GRN, BLVRB, FZD9, TBXA2R, PRKAG3, NRG3, CLU, PPARA, EFNA3, KRT6A, MCHR2, DYRK1B, MME, NPR1, PXK, CCR9, DEFB1, ACTN1, FTL, PIM1, CDK7, NHLH1, FGF4, MMP3, UCP2, ITGAM, RB1, EXOC4, SCD, KCNG1, NPW, LIF, CDK2AP1, IRAK3, PAK6, ANXA1, SPI1, CALM1, UGT2B7, CRH, PDPK1, F10, ADCYAP1, CKMT1A, PYY, PTH1R, TFF2, MAP2K4, CXCL3, NPSR1, YWHAQ, CX3CR1, SAFB2, GAST, COL3A1, ALDH1A3, KRT1, SLCO1A2, APOA5, ANXA2, EIF3E, DYRK3, CKM, IRAK1, MYF5, EDN3, CXCR6, NPBWR2, NPFFR1, CYP2C8, KCNJ1, RXFP3, KDM5B, FGF20, CCR10, CYP2D6, GRB2, PNMT, DRD2, HMGN3, NR4A1, MED14, CRIM1, SPINK9, EDNRA, LBP, CNOT6, FGA, AAK1, SERPINA5, FFAR1, PRKCI, GSTT2B, FRK, GSTK1, SNUPN, MAPKAPK2, MC3R, GHSR, CYP3A5, RGS6, FGG, F2R, WNT10A, FABP1, SCTR, DGAT2, GRK6, CCKAR, APOB, CCL28, NPFF, MPO, CYP1A1, GPX6, ZYX, TLR4, SLC25A6, CAMK2A, SFRP5, GRP, FGF8, LRP6, C4BPB, CER1, SGK1, PLK2, HTR2B, ID2, SERPINA4, PTGER1, PER1, VIPR2, KCNC2, OXER1, KCNH5, UGT2A1, MGST3, GNAL, NMRK2, GRK5, EPHB3, MAP3K5, ADCYAP1R1, LIPC, CTSG, PLCG2, PIK3C3, COPS7A, AQP2, BCL11A, FST, PTPN1, MMP2, FPR3, TGFBR2, ARAF, NRG1, MAP3K14, CHRM2, IL1B, CALCA, HBA2, ETNK1, TRIM28, PNOC, FN1, CDK3, SPMAP2, IL12A, PAH, PMCH, SAA2, CES1, ALDH1A2, CYP4A11, OLFML3, MDFIC, NR2E1, NR1H4, NUCLEOLIN, CES5A, GSTM5, MAP4K2, CXCL9, ZAP70, CDK5R1, ABCB11, NTS, FGB, TMOD1, TCAP, CSNK1E, TNNC2, ADM, RORB, AK5, NTRK2, FLNC, KRT17, EGLN1, CORT, ATM, LACRT, PRKCH
